Paper: PMC7933020
Source: Rummagene, which extracts columns of genes from supplementary tables. Genes are given as human symbols even where the study used another organism, and not in the table's order.

Column: fpls-12-622906.nxml--Linkage_group
Caption: mapping files. Of these, 7,618 high-quality SNPs were present in more than 90% individuals (**Table 1**)  Marker distribution in F1 “Moniqui × Paviot” cross (“Mo × Pa”)G1G2G3G4G5G6G7G8Total
Genes (6): C6orf47 BAG6 GPANK1 MSH5 PRB3 CLIC1
